Paper: PMC10629824
Source: Rummagene, which extracts columns of genes from supplementary tables. Genes are given as human symbols even where the study used another organism, and not in the table's order.

Column: elife-87698-supp6.docx-0-Primary_antibodies
Caption: TTC29, AKAP4, and acetylated-α-tubulin. The primary antibody references and dilutions are fully detailed in **Supplementary file 6**  Primary antibodies used in immunofluorescence experiments with human samples
Genes (12): DNALI1, CFAP70, AKAP4, TTC29, DRC4, DNAH8, CFAP251, DNAH1, SPAG6, RSPH1, DNAH17, DNAI1
